Paper: PMC11729902
Gene lists read by software from the paper's tables and supplementary files (Rummagene). Names were converted to human gene symbols, whatever the organism studied; row order is not kept.

Column: 41598_2024_84479_MOESM1_ESM.pdf-9-Unnamed_2
Genes (18): ABHD6 ADCY8 ADCY9 DAGLA GABRA2 GABRA3 GABRB1 GABRB2 GNAI1 GNAI2 GNAI3 GNG7 NDUFS6 NDUFS7 PRKACB SLC17A6 SLC17A7 SLC17A8

Column: 41598_2024_84479_MOESM6_ESM.xlsx-Unchanged_SynGo-Oostru_proteins-Unnamed_0
Genes (527): AAK1 ABAT ABI1 ACAD8 ACADSB ACAT1 ACBD5 ACLY ACO2 ACOT8 ACSBG1 ACTA1 ACTG2 ACTN1 ACTN2 ACTR1B ACTR2 ACTR3 ACTR3B ADAM22 ADD2 ADGRL1 AGFG1 AGK AGO1 AGO2 AGO3 AGO4 AHCYL1 AIFM1 AKT1S1 ALDH1B1 ALDH5A1 ALDOA ALDOC AMPH ANK2 ANP32A ANXA7 AP1B1 AP2M1 AP3M1 ARPC1A ARPC4 ASPHD2 ASRGL1 ASTN1 ASTN2 ATP1A2 ATP2B2 ATP6V0A2 ATP6V0D1 ATP6V1A ATP6V1B2 ATP6V1C1 ATP6V1E2 ATP6V1F ATP6V1G2 ATP6V1H AUH BAIAP2 BCAN BCAP29 BCKDK BIN1 BIN2 BMP2K BPHL BRI3BP BSN CALR CAMK2A CAND1 CAND2 CAPN2 CAPZA2 CAPZB CASK CCDC22 CCT2 CCT3 CCT4 CCT5 CCT6A CCT6B CCZ1 CD47 CDH2 CEND1 CEP76 CFL1 CISD1 CISD2 CKB CKMT2 CLTA CLTB CLTC CNTN1 CNTN2 CNTNAP1 CNTNAP2 COA3 COMMD3 COMMD9 CORO1B CORO2B COX4I1 COX5A COX5B COX6B1 COX7A2L CPE CPNE5 CPNE8 CPNE9 CRAT CRMP1 CS CSNK1D CSNK2A1 CSNK2A2 CTNNA2 CTNNB1 CTTN CYC1 CYCS CYFIP2 DBNL DDB1 DDT DECR1 DHODH DIP2A DLAT DLD DLG3 DLST DNAH2 DNAJA2 DNAJC11 DPP10 DPP6 DPYSL4 DSTN DYNC1H1 DYNC1I2 DYNLL1 DYNLL2 EEF1A2 EEF2 EFTUD2 EIF5A EIF5A2 ELP2 EPB41L1 EPB41L3 ERC2 ERP29 ERP44 ETFB EXOG EZR FBXL16 FGF12 FGF14 FNBP1L FUT8 GABARAPL1 GAPDH GDAP1 GK GK2 GLRX5 GLS GLUD1 GLUL GMPR GMPR2 GNAO1 GNAZ GNB1 GNB2 GNB4 GNB5 GNG10 GNG12 GNG13 GNG2 GNG3 GNG5 GOT2 GPD2 GPR158 GRB2 GRIA3 GSR GSTP1 HACL2 HADHA HADHB HAGH HPRT1 HSBP1 HSD17B4 HSP90AB1 HSP90B1 HSPA9 HSPD1 HSPE1 IDH3A IDH3G IGSF8 IMMT ITM2C KCNAB2 KCTD12 KGD4 KIF2B KLC1 KRT28 L1CAM LACTB LCMT2 LDHA LDHB LETM1 LGI1 LGI4 LRPAP1 LRRC59 LRRC8A LSAMP MAOA MAP1A MAP1B MAP1LC3A MAP1LC3B MAP2 MAP4 MAP6 MAPK1 MAPK4 MAPK6 MAPRE3 MAPT MB21D2 MLST8 MLYCD MMAB MMGT1 MPP2 MPP3 MRPL46 MRPL53 MT-CO2 MT-ND5 MTCH2 MTPAP MTX2 MYH10 MYL9 NAP1L1 NAP1L4 NAPA NAPEPLD NCAM1 NCAN NCEH1 NCKAP1 NCKAP1L NDRG1 NDUFA10 NDUFA12 NDUFA13 NDUFA2 NDUFA5 NDUFA8 NDUFA9 NDUFAF1 NDUFAF3 NDUFB10 NDUFB2 NDUFB5 NDUFB6 NDUFB7 NDUFB8 NDUFC2 NDUFS1 NDUFS2 NDUFS3 NDUFS4 NDUFS7 NDUFS8 NDUFV1 NDUFV2 NEO1 NFASC NIPSNAP1 NLGN3 NMT1 NOL3 NPEPPS NPTN NPTXR NRCAM NRXN1 NRXN2 NRXN3 NSF NSFL1C NT5DC3 NTM NTNG2 NUCLEOLIN OCIAD2 OGDH OLA1 OLFM3 OMG OPA1 OSBPL8 OTUB1 P4HB PACSIN1 PACSIN2 PACSIN3 PCCA PCCB PCLO PDCD6 PDE1A PDE1C PDHA1 PDHB PDIA6 PDK3 PDXP PDZD11 PEF1 PFKM PFN2 PGAM5 PGM2L1 PHB2 PHYHIP PHYHIPL PKLR PKM PLCB1 PLP1 PLXNA4 PNPT1 POGLUT1 POR PPIF PPME1 PPP1R12B PPP2R1A PPP2R1B PRDX1 PRDX2 PRDX3 PRDX5 PREB PRKACA PRKCG PRPS1 PRRT3 PSMA1 PSMA2 PSMA4 PSMA5 PSMA6 PSMB3 PSMB6 PSMD1 PSMD11 PSMD13 PSMD4 PSMD6 PSMD8 PTP4A2 PTPRS QDPR RAB11A RAB11B RAB14 RAB25 RAC2 RDH14 RGS6 RGS7 RHOB RHOC RHOJ RHOQ ROBO1 ROBO2 RPN1 RUNDC3A RUVBL1 RUVBL2 S100B SAMM50 SCAMP5 SCG2 SCN1B SDHA SDHB SDHC SDK1 SDR39U1 SEMA4A SET SFXN1 SFXN3 SFXN5 SH3GL2 SH3GLB2 SHANK1 SHMT2 SHOC2 SLC12A7 SLC17A1 SLC17A2 SLC1A2 SLC1A3 SLC25A12 SLC25A22 SLC25A3 SLC25A5 SLC30A9 SLC32A1 SLC4A4 SLC8A2 SLIRP SMAP1 SMARCE1 SNAP25 SNAP29 SNAP91 SNCG SND1 SNX3 SOD2 SPTAN1 SPTBN1 SRI STRAP STRN4 STX1A STX6 STX8 STXBP1 STXBP5L SUCLA2 SULT4A1 SV2A SYN2 SYNGR3 SYNJ1 SYNJ2 SYT1 SYT17 SYT2 TAGLN2 TAGLN3 TAOK1 TARS2 TENM3 TIMM10B TIMM22 TLR8 TMED10 TMEM256 TMOD2 TMOD3 TNR TOMM40 TPI1 TPPP TPT1 TRAPPC1 TRAPPC12 TRAPPC13 TRAPPC4 TSFM TTC7B TUBA1A TUBA1B TUBA4A TUBA8 TUBB2A TUBB2B TUBB3 TUFM TXNL1 TXNRD2 UBA52 UGP2 UQCRB UQCRC1 UQCRC2 UQCRFS1 UQCRH UQCRQ VAMP2 VBP1 VCL VDAC1 VDAC2 VDAC3 VPS26A VPS28 VPS29 VPS35 VTI1A WASL WDR20 XPNPEP3 YWHAE YWHAH YWHAQ YWHAZ ZC2HC1A ZRANB2

Column: 41598_2024_84479_MOESM6_ESM.xlsx-Unchanged_SynGo-Oostru_proteins-Unchanged_Proteins_Defined_in_SynGO_and_Oostrum_et_al_Databases
Genes (296): ABHD10 ABHD12 ABLIM1 ACAT2 ACOT7 ACOT9 ACTR10 ADAM11 ADCY5 AK2 AK4 AK5 ALB ALCAM ALDH18A1 ALDH1A1 ALG2 AMPD2 ANK3 ANKRD63 ANXA6 AP1M1 AP1S1 AP3B2 AP3S1 APMAP ARAF ARF5 ARHGAP1 ARHGAP32 ARL8A ARPC5 ARRB1 ASAH1 ASS1 ATAD3A ATCAY ATL1 ATP1B1 ATP1B3 ATP2C1 BCAP31 BCAS3 BCAT1 BCS1L BLVRA BRINP1 BRK1 BRSK1 BSG CACNA2D2 CACNA2D3 CACYBP CADM2 CAMK2G CAP1 CAPNS1 CCDC177 CCNY CCT8 CDC50A CDS2 CHMP6 CHP1 CISD3 CLIP1 CLIP2 CNRIP1 CNTN4 COPS2 CORO2A COTL1 CPNE4 CPNE7 CPT1A CPT2 CRYM CRYZ CSRP1 CTNNA1 CYB5R1 CYP46A1 DAGLA DCLK1 DCLK2 DCTN1 DHRS1 DIP2B DIRAS2 DMTN DNAJA1 DSP DTNA DYNC1LI1 EHD3 EIF4A2 EIF4H ELFN2 EMC2 EML1 ENAH ENDOD1 ENPP6 ERGIC1 ERMN ETFA EVL EXOC5 EXOC7 FABP5 FABP7 FAF2 FAHD1 FAM163B FASN FBXO41 FKBP1B GDA GDPD1 GGT7 GLG1 GLO1 GLOD4 GNG4 GNL1 GOT1 GPD1L GPM6B GPX4 GSK3A GSTZ1 HACD3 HAPLN4 HDAC11 HIBCH HPCAL1 HPCAL4 HSDL1 HSPA12A HSPA5 IDH1 INPP5A INPP5J IPO7 IST1 ITM2B KBTBD11 KCNJ10 KCTD16 KCTD8 KRAS LAMTOR2 LAMTOR3 LANCL1 LANCL2 LYPLA2 MACROD1 MAP1S MAP2K4 MAPRE2 MBLAC2 MCAT MDH1 ME2 ME3 MGST3 MIF MOB4 MPP1 MRAS MRPL12 MTCL3 MTFR1L MTHFD1L MTMR9 MYADM NDEL1 NDRG3 NDRG4 NDUFS5 NECAB2 NFU1 NT5E NWD2 OSBPL1A OXCT1 OXR1 PACS1 PAFAH1B2 PAICS PALM PCK2 PCSK1N PCYOX1L PDCD10 PDE4D PDIA3 PDXK PFKL PFKP PGAM1 PGD PGK1 PGM1 PGRMC1 PHF24 PIP4K2A PIP4K2B PIP4K2C PITHD1 PITPNA PITRM1 PKP1 PLCH2 PLD3 PLXNA1 PPA1 PPM1E PPP2R5C PPP5C PPP6C PSD PSD3 PSMA3 PSMA7 PSMB1 PSMB2 PSMB5 PSMD12 PSMD3 PTGES3 PTPRE PURB PYGB PYGM RAB11FIP5 RAB39B RABL6 RAN RAP2B RAP2C RASA3 RASAL1 RASGRP2 RCN2 RGS17 RP2 RRBP1 SARS2 SCAMP3 SEC23A SH3BGRL3 SH3GLB1 SLC1A4 SLC25A13 SLC25A25 SLC2A1 SLC2A13 SLC39A10 SLC4A10 SLC4A3 SLC9A1 SNX5 SORCS2 STIM1 STIP1 STRN TECPR1 TECR THEM6 TIMM50 TIMM9 TJP1 TKT TMEM65 TPM1 TPP2 TRAPPC6B TRIM2 TSG101 TTYH3 TWF1 UBASH3B UBE2N UBE2O UQCC1 UQCC2 VAT1L VPS26B VTA1 VWA8 WDFY1 WDR1 WDR37 WDR47 WDR48

Column: 41598_2024_84479_MOESM9_ESM.xlsx-increased_proteins-UP_SEQ_FEATURE-Functional_Annotation_Chart--Current_Gene_List_increased_proteins
Genes (145): ACTA2 ACTB ACTC1 ACTG1 ACTN4 ACTR1A ADD1 ADGRB1 AFDN AKAP5 AP2A1 AP2A2 AP2B1 AP3M2 APOE APP ARL6IP5 ARPC3 BASP1 BEGAIN C1QL3 C3 CACNA1A CACNG8 CCDC92 CCT7 CDH10 CORO1A CORO1C CRIP2 CSNK2B CTBP1 CYFIP1 CYLD DCTN2 DCTN3 DCTN4 DDX1 DGKZ DLG1 DNAJA3 DNAJB1 DNAJB4 DPYSL2 DPYSL3 DYNC1LI2 EEF2K ELFN1 ELMO2 EPB41 ERC1 EXOC2 EXOC3 FARP1 FGB FGG FSD1 GABARAPL2 GPC4 GPHN GPM6A GRIK2 HIP1R HNRNPK ILDR2 IQSEC3 KCNB1 LIN7B LRRC4C LRRTM1 MAGI1 MAL2 MAOB MARCKS MTOR MYL12B MYL6 MYL6B NDUFA7 NEDD4 NF1 NIPSNAP3B NLGN1 OPHN1 PCBP2 PIN1 PKP4 PLEKHA6 PPFIA2 PPFIA3 PPP1CA PPP1CB PPP1CC PPP2CA PPP2R2A PPP3CB PTN PURA REEP2 RIMBP2 RIMS2 RPL23A RPL5 RPLP1 RPLP2 RPS10 RPS19 RPS9 RPSA RUFY3 SBF1 SCAI SDCBP SFN SLC17A8 SLC1A6 SLC6A11 SLC6A9 SNAP47 SNX27 SORBS2 STOML2 STX12 SYN1 SYN3 SYNE1 SYNGR1 SYP TBC1D10B TENM1 TPM3 TRAF3 TRIO TWF2 UNC13A VAPA VCP VGF VIM VPS52 WASF1 WASF3 WFS1 YWHAB YWHAG

Column: 41598_2024_84479_MOESM9_ESM.xlsx-increased_proteins-Unnamed_13
Genes (115): ACTA2 ACTB ACTG1 ACTN4 ADD1 ADGRB1 AFDN AKAP5 AP2A1 AP2A2 AP2B1 APP ARHGEF9 BASP1 BEGAIN C1QL3 CACNA1A CACNG8 CCDC92 CCT7 CORO1A CTBP1 CYLD DCTN2 DGKZ DLG1 DNAJA3 DNAJB1 DNAJB4 DPYSL2 DPYSL3 DYNC1LI2 EEF2K ELFN1 ELMO2 EPB41 ERC1 FARP1 FGB FSD1 GPHN GRIK2 HIP1R HNRNPK ILDR2 IQSEC3 KCNB1 LIN7B LRRC4C MAGI1 MARCKS MTOR MYL12B MYL6B NDUFA7 NEDD4 NF1 NLGN1 OPHN1 PCBP2 PIN1 PKP4 PLEKHA6 PPFIA2 PPFIA3 PPP1CA PPP1CB PPP1CC PPP2R2A PPP3CB PTN PURA REEP2 RIMBP2 RIMS2 RPL23A RPL5 RPLP1 RPLP2 RPS10 RPS19 RPS9 RPSA RUFY3 SBF1 SCAI SLC17A8 SLC6A11 SLC6A9 SNAP47 SNX27 SORBS2 STOML2 STX12 SYN1 SYN3 SYNE1 SYNGR1 SYP TBC1D10B TENM1 TPM3 TRAF3 TRIO TWF2 UNC13A VAPA VCP VGF VIM VPS52 WASF1 WASF3 WFS1 YWHAG

Column: 41598_2024_84479_MOESM9_ESM.xlsx-decreased_proteins-UP_SEQ_FEATURE-Functional_Annotation_Chart--Current_Gene_List_decreased_protens
Genes (369): ABHD17B ABHD6 ABLIM2 ACHE ACTBL2 ADCY8 ADCY9 ADGRL3 AFG3L2 AGAP2 ANK1 ANXA5 ANXA6 AP1S1 APBA1 AQP1 ARF6 ARHGAP26 ARHGAP39 ARHGAP44 ARHGDIA ARHGEF2 ARHGEF7 ARL8B ARPC5L ASAP1 ATAD1 ATAT1 ATP1A1 ATP1A3 ATP2A2 ATP2B1 ATP2B4 ATP6AP1 ATP6V0A1 ATP6V1D ATP6V1E1 ATP6V1G1 ATP8A1 ATP9A BAG5 BLOC1S1 BRSK1 BRSK2 C1QTNF4 CACNA2D1 CACNA2D2 CACNB1 CACNB3 CACNG3 CADM1 CADM2 CADM3 CADM4 CALB1 CALB2 CAMK2B CAP2 CBR1 CCDC6 CDC42EP4 CDH11 CDH13 CEP170B CFL2 CHMP2A CHMP4B CLU CNN3 CNP COX6C CPLX1 CPNE4 CPNE6 CPT1C CTTNBP2 CUL3 CYP46A1 CYTH2 DAAM1 DAD1 DAGLA DBN1 DCTN5 DCTN6 DGKE DLGAP2 DLGAP4 DNM1 DOC2B DYNLRB1 EEA1 EEF1D EFNB1 EFR3B EIF2S1 EIF3I EIF4A3 EIF6 ENO1 ENO2 EPB42 EPN1 EPS15L1 EPS8 EVL EXOC4 EXOC5 EXOC8 FAM131B FBXO2 FLOT1 FLOT2 FSCN1 FXYD6 GABRA2 GABRA3 GABRB1 GABRB2 GDI1 GMFB GNA11 GNAI1 GNAI2 GNAI3 GNG7 GOLGA7B GPC6 GPD1 GPRIN1 GPRIN3 GRIK3 GRIPAP1 GRK3 GRM2 GRM3 HAPLN1 HCN1 HCN2 HNRNPM HOMER1 HOMER2 HPCA HPCAL1 HRAS HSPA4L HSPA8 HSPH1 ICAM5 IGLON5 IGSF21 IGSF9B IQSEC1 ITSN1 JUP KCNA1 KCNC1 KCNC3 KCND2 KCNJ4 KIF21A KIF2A KIF5B KPNB1 LASP1 LIN7A LINGO1 LRRTM4 LZTS1 MAG MAGI2 MAP1S MAP6D1 MAPK10 MAPK3 MAPRE1 MARK2 MARK3 MBP MDGA1 MDGA2 MDH2 MICAL3 MTHFD1 MTMR1 MTPN MYO18A NAPB NBEA NCALD NCAM2 NCDN NDUFS6 NEBL NECAP1 NECTIN1 NEFM NEGR1 NME1 NME2 NPM1 NRN1 NTRK2 NUMB NUMBL PAK1 PAM PARK7 PDE1B PDE2A PEX5L PFN1 PHACTR1 PICALM PITPNM1 PLXNB1 PPIA PPP1R12A PPP2R5E PPP3CA PPP3R1 PRKACB PRKAR1A PRKAR2A PRKCE PRMT8 PRRT1 PRRT2 PSD PSMB4 PSMD12 PSMD2 PSMD5 PSMD7 PTPN9 PTPRA RAB10 RAB18 RAB1A RAB1B RAB2A RAB33B RAB35 RAB3A RAB3B RAB3C RAB4A RAB4B RAB5C RAB8A RAB8B RAC1 RAC3 RALA RAP1A RAP1B RGS7BP RHOA RHOG ROCK2 RPL11 RPL13 RPL14 RPL15 RPL17 RPL18 RPL18A RPL19 RPL23 RPL24 RPL26 RPL32 RPL34 RPL35 RPL38 RPL4 RPL8 RPL9 RPN2 RPS14 RPS18 RPS20 RPS25 RPS27A RPS5 RPS6 RRAS2 RTN1 RTN3 RTN4 RTN4RL2 SACM1L SCAMP1 SCCPDH SCN2A SCN2B SCRN1 SDK2 SEPTIN11 SEPTIN7 SERPINE2 SFPQ SH3GL1 SH3KBP1 SHISA6 SHISA7 SHISA9 SIPA1L1 SIRPA SIRT2 SLC12A5 SLC17A6 SLC17A7 SLC25A1 SLC2A1 SLC2A13 SLC2A3 SLC30A3 SLC3A2 SLC4A4 SLC4A7 SLC6A17 SNAPIN SNCB SNX1 SNX6 STRN3 STX4 STX5 STX7 STXBP3 SV2B SVOP SYNPO SYNPR SYT12 SYT5 SYT6 TBC1D24 THY1 TIMM10 TIMM13 TLN2 TMEM163 TMEM33 TNC TOLLIP TPPP3 TPRG1L TRAPPC2L TRAPPC3 TRIM9 TRPV2 UBA1 UCHL1 USP46 USP5 VAMP1 VAMP7 VCAN VIPAS39 VPS26A VSNL1 WASF2 WDR13 WIPF2 YARS1 YKT6 ZDHHC5

Column: 41598_2024_84479_MOESM9_ESM.xlsx-decreased_proteins-Unnamed_11
Genes (241): ABLIM2 ACHE ADCY8 ADCY9 ADGRL3 AFG3L2 AGAP2 ANK1 ANXA6 APBA1 ARHGAP26 ARHGAP39 ARHGAP44 ARHGDIA ARHGEF2 ARHGEF7 ASAP1 ATAT1 ATP1A1 ATP1A3 ATP2B1 ATP2B4 ATP6V0A1 ATP8A1 ATP9A BLOC1S1 BRSK1 BRSK2 C1QTNF4 CACNA2D2 CACNB1 CACNB3 CACNG3 CADM2 CADM3 CAMK2B CAP2 CBR1 CCDC6 CDC42EP4 CDH13 CEP170B CHMP2A CHMP4B CNN3 CPLX1 CTTNBP2 CUL3 CYTH2 DAAM1 DAGLA DBN1 DCTN5 DLGAP2 DLGAP4 DNM1 DOC2B EEA1 EEF1D EFNB1 EIF2S1 EIF3I EPN1 EPS15L1 EPS8 EVL EXOC4 EXOC8 FAM131B FBXO2 FLOT1 GABRA2 GABRA3 GABRB2 GOLGA7B GPC6 GPRIN1 GPRIN3 GRIPAP1 HCN1 HCN2 HNRNPM HOMER1 HOMER2 HPCA HPCAL1 HSPA4L HSPA8 HSPH1 ICAM5 IGSF9B IQSEC1 ITSN1 KCNA1 KCNC1 KCNC3 KCND2 KIF21A KIF2A KIF5B LASP1 LIN7A LZTS1 MAG MAGI2 MAP1S MAP6D1 MAPK10 MAPK3 MAPRE1 MARK2 MARK3 MBP MDGA1 MDGA2 MICAL3 MTMR1 MYO18A NAPB NBEA NCALD NCAM2 NDUFS6 NEBL NECAP1 NECTIN1 NEFM NME1 NPM1 NTRK2 NUMB NUMBL PAK1 PAM PDE1B PDE2A PEX5L PHACTR1 PICALM PITPNM1 PLXNB1 PPP1R12A PPP2R5E PPP3CA PRKAR1A PRKAR2A PRKCE PRMT8 PRRT1 PRRT2 PSD PSMD2 PSMD7 PTPN9 PTPRA RAB1A RAB1B RAB2A RAB3A RAB3C RAB4A RAB5C RGS7BP ROCK2 RPL13 RPL14 RPL15 RPL17 RPL18 RPL18A RPL19 RPL24 RPL26 RPL35 RPL4 RPL8 RPS14 RPS25 RPS6 RTN1 RTN3 RTN4 RTN4RL2 SCAMP1 SCN2A SCN2B SCRN1 SDK2 SEPTIN11 SEPTIN7 SFPQ SH3GL1 SH3KBP1 SHISA6 SHISA7 SHISA9 SIPA1L1 SIRPA SIRT2 SLC12A5 SLC17A7 SLC25A1 SLC2A1 SLC2A13 SLC2A3 SLC30A3 SLC3A2 SLC4A4 SLC4A7 SLC6A17 SNAPIN SNCB SNX1 STRN3 STX5 STX7 SV2B SVOP SYNPO SYNPR SYT5 SYT6 THY1 TIMM13 TMEM163 TNC TPPP3 TPRG1L TRIM9 TRPV2 UBA1 USP5 VAMP1 VCAN VIPAS39 VPS26A WASF2 WDR13 WIPF2 YARS1 ZDHHC5

Column: 41598_2024_84479_MOESM9_ESM.xlsx-unchanged_proteins-Unnamed_0
Genes (822): AAK1 ABAT ABHD10 ABHD12 ABI1 ABLIM1 ACAD8 ACADSB ACAT1 ACAT2 ACBD5 ACLY ACO2 ACOT7 ACOT8 ACOT9 ACSBG1 ACTA1 ACTG2 ACTN1 ACTN2 ACTR10 ACTR1B ACTR2 ACTR3 ACTR3B ADAM11 ADAM22 ADCY5 ADD2 ADGRL1 AGFG1 AGK AGO1 AGO2 AGO3 AGO4 AHCYL1 AIFM1 AK2 AK4 AK5 AKT1S1 ALB ALCAM ALDH18A1 ALDH1A1 ALDH1B1 ALDH5A1 ALDOA ALDOC ALG2 AMPD2 AMPH ANK2 ANK3 ANKRD63 ANP32A ANXA6 ANXA7 AP1B1 AP1M1 AP1S1 AP2M1 AP3B2 AP3M1 AP3S1 APMAP ARAF ARF5 ARHGAP1 ARHGAP32 ARL8A ARPC1A ARPC4 ARPC5 ARRB1 ASAH1 ASPHD2 ASRGL1 ASS1 ASTN1 ASTN2 ATAD3A ATCAY ATL1 ATP1A2 ATP1B1 ATP1B3 ATP2B2 ATP2C1 ATP6V0A2 ATP6V0D1 ATP6V1A ATP6V1B2 ATP6V1C1 ATP6V1E2 ATP6V1F ATP6V1G2 ATP6V1H AUH BAIAP2 BCAN BCAP29 BCAP31 BCAS3 BCAT1 BCKDK BCS1L BIN1 BIN2 BLVRA BMP2K BPHL BRI3BP BRINP1 BRK1 BRSK1 BSG BSN CACNA2D2 CACNA2D3 CACYBP CADM2 CALR CAMK2A CAMK2G CAND1 CAND2 CAP1 CAPN2 CAPNS1 CAPZA2 CAPZB CASK CCDC177 CCDC22 CCNY CCT2 CCT3 CCT4 CCT5 CCT6A CCT6B CCT8 CCZ1 CD47 CDC50A CDH2 CDS2 CEND1 CEP76 CFL1 CHMP6 CHP1 CISD1 CISD2 CISD3 CKB CKMT2 CLIP1 CLIP2 CLTA CLTB CLTC CNRIP1 CNTN1 CNTN2 CNTN4 CNTNAP1 CNTNAP2 COA3 COMMD3 COMMD9 COPS2 CORO1B CORO2A CORO2B COTL1 COX4I1 COX5A COX5B COX6B1 COX7A2L CPE CPNE4 CPNE5 CPNE7 CPNE8 CPNE9 CPT1A CPT2 CRAT CRMP1 CRYM CRYZ CS CSNK1D CSNK2A1 CSNK2A2 CSRP1 CTNNA1 CTNNA2 CTNNB1 CTTN CYB5R1 CYC1 CYCS CYFIP2 CYP46A1 DAGLA DBNL DCLK1 DCLK2 DCTN1 DDB1 DDT DECR1 DHODH DHRS1 DIP2A DIP2B DIRAS2 DLAT DLD DLG3 DLST DMTN DNAH2 DNAJA1 DNAJA2 DNAJC11 DPP10 DPP6 DPYSL4 DSP DSTN DTNA DYNC1H1 DYNC1I2 DYNC1LI1 DYNLL1 DYNLL2 EEF1A2 EEF2 EFTUD2 EHD3 EIF4A2 EIF4H EIF5A EIF5A2 ELFN2 ELP2 EMC2 EML1 ENAH ENDOD1 ENPP6 EPB41L1 EPB41L3 ERC2 ERGIC1 ERMN ERP29 ERP44 ETFA ETFB EVL EXOC5 EXOC7 EXOG EZR FABP5 FABP7 FAF2 FAHD1 FAM163B FASN FBXL16 FBXO41 FGF12 FGF14 FKBP1B FNBP1L FUT8 GABARAPL1 GAPDH GDA GDAP1 GDPD1 GGT7 GK GK2 GLG1 GLO1 GLOD4 GLRX5 GLS GLUD1 GLUL GMPR GMPR2 GNAO1 GNAZ GNB1 GNB2 GNB4 GNB5 GNG10 GNG12 GNG13 GNG2 GNG3 GNG4 GNG5 GNL1 GOT1 GOT2 GPD1L GPD2 GPM6B GPR158 GPX4 GRB2 GRIA3 GSK3A GSR GSTP1 GSTZ1 HACD3 HACL2 HADHA HADHB HAGH HAPLN4 HBB HDAC11 HIBCH HPCAL1 HPCAL4 HPRT1 HSBP1 HSD17B4 HSDL1 HSP90AB1 HSP90B1 HSPA12A HSPA5 HSPA9 HSPD1 HSPE1 IDH1 IDH3A IDH3G IGSF8 IMMT INPP5A INPP5J IPO7 IST1 ITM2B ITM2C KBTBD11 KCNAB2 KCNJ10 KCTD12 KCTD16 KCTD8 KGD4 KIF2B KLC1 KRAS KRT28 L1CAM LACTB LAMTOR2 LAMTOR3 LANCL1 LANCL2 LCMT2 LDHA LDHB LETM1 LGI1 LGI4 LRPAP1 LRRC59 LRRC8A LSAMP LYPLA2 MACROD1 MAOA MAP1A MAP1B MAP1LC3A MAP1LC3B MAP1S MAP2 MAP2K4 MAP4 MAP6 MAPK1 MAPK4 MAPK6 MAPRE2 MAPRE3 MAPT MB21D2 MBLAC2 MCAT MDH1 ME2 ME3 MGST3 MIF MLST8 MLYCD MMAB MMGT1 MOB4 MPP1 MPP2 MPP3 MRAS MRPL12 MRPL46 MRPL53 MTCH2 MTCL3 MTFR1L MTHFD1L MTMR9 MTPAP MTX2 MYADM MYH10 MYL9 NAP1L1 NAP1L4 NAPA NAPEPLD NCAM1 NCAN NCEH1 NCKAP1 NCKAP1L NDEL1 NDRG1 NDRG3 NDRG4 NDUFA10 NDUFA12 NDUFA13 NDUFA2 NDUFA5 NDUFA8 NDUFA9 NDUFAF1 NDUFAF3 NDUFB10 NDUFB2 NDUFB5 NDUFB6 NDUFB7 NDUFB8 NDUFC2 NDUFS1 NDUFS2 NDUFS3 NDUFS4 NDUFS5 NDUFS7 NDUFS8 NDUFV1 NDUFV2 NECAB2 NEO1 NFASC NFU1 NIPSNAP1 NLGN3 NMT1 NOL3 NPEPPS NPTN NPTXR NRCAM NRXN1 NRXN2 NRXN3 NSF NSFL1C NT5DC3 NT5E NTM NTNG2 NUCLEOLIN NWD2 OCIAD2 OGDH OLA1 OLFM3 OMG OPA1 OSBPL1A OSBPL8 OTUB1 OXCT1 OXR1 P4HB PACS1 PACSIN1 PACSIN2 PACSIN3 PAFAH1B2 PAICS PALM PCCA PCCB PCK2 PCLO PCSK1N PCYOX1L PDCD10 PDCD6 PDE1A PDE1C PDE4D PDHA1 PDHB PDIA3 PDIA6 PDK3 PDXK PDXP PDZD11 PEF1 PFKL PFKM PFKP PFN2 PGAM1 PGAM5 PGD PGK1 PGM1 PGM2L1 PGRMC1 PHB2 PHF24 PHYHIP PHYHIPL PIP4K2A PIP4K2B PIP4K2C PITHD1 PITPNA PITRM1 PKLR PKM PKP1 PLCB1 PLCH2 PLD3 PLP1 PLXNA1 PLXNA4 PNPT1 POGLUT1 POR PPA1 PPIF PPM1E PPME1 PPP1R12B PPP2R1A PPP2R1B PPP2R5C PPP5C PPP6C PRDX1 PRDX2 PRDX3 PRDX5 PREB PRKACA PRKCG PRPS1 PRRT3 PSD PSD3 PSMA1 PSMA2 PSMA3 PSMA4 PSMA5 PSMA6 PSMA7 PSMB1 PSMB2 PSMB3 PSMB5 PSMB6 PSMD1 PSMD11 PSMD12 PSMD13 PSMD3 PSMD4 PSMD6 PSMD8 PTGES3 PTP4A2 PTPRE PTPRS PURB PYGB PYGM QDPR RAB11A RAB11B RAB11FIP5 RAB14 RAB25 RAB39B RABL6 RAC2 RAN RAP2B RAP2C RASA3 RASAL1 RASGRP2 RCN2 RDH14 RGS17 RGS6 RGS7 RHOB RHOC RHOJ RHOQ ROBO1 ROBO2 RP2 RPN1 RRBP1 RUNDC3A RUVBL1 RUVBL2 S100B SAMM50 SARS2 SCAMP3 SCAMP5 SCG2 SCN1B SDHA SDHB SDHC SDK1 SDR39U1 SEC23A SEMA4A SET SFXN1 SFXN3 SFXN5 SH3BGRL3 SH3GL2 SH3GLB1 SH3GLB2 SHANK1 SHMT2 SHOC2 SLC12A7 SLC17A1 SLC17A2 SLC1A2 SLC1A3 SLC1A4 SLC25A12 SLC25A13 SLC25A22 SLC25A25 SLC25A3 SLC25A5 SLC2A1 SLC2A13 SLC30A9 SLC32A1 SLC39A10 SLC4A10 SLC4A3 SLC4A4 SLC8A2 SLC9A1 SLIRP SMAP1 SMARCE1 SNAP25 SNAP29 SNAP91 SNCG SND1 SNX3 SNX5 SOD2 SORCS2 SPTAN1 SPTBN1 SRI STIM1 STIP1 STRAP STRN STRN4 STX1A STX6 STX8 STXBP1 STXBP5L SUCLA2 SULT4A1 SV2A SYN2 SYNGR3 SYNJ1 SYNJ2 SYT1 SYT17 SYT2 TAGLN2 TAGLN3 TAOK1 TARS2 TECPR1 TECR TENM3 THEM6 TIMM10B TIMM22 TIMM50 TIMM9 TJP1 TKT TLR8 TMED10 TMEM256 TMEM65 TMOD2 TMOD3 TNR TOMM40 TPI1 TPM1 TPP2 TPPP TPT1 TRAPPC1 TRAPPC12 TRAPPC13 TRAPPC4 TRAPPC6B TRIM2 TSFM TSG101 TTC7B TTYH3 TUBA1A TUBA1B TUBA4A TUBA8 TUBB2A TUBB2B TUBB3 TUFM TWF1 TXNL1 TXNRD2 UBA52 UBASH3B UBE2N UBE2O UGP2 UQCC1 UQCC2 UQCRB UQCRC1 UQCRC2 UQCRFS1 UQCRH UQCRQ VAMP2 VAT1L VBP1 VCL VDAC1 VDAC2 VDAC3 VPS26A VPS26B VPS28 VPS29 VPS35 VTA1 VTI1A VWA8 WASL WDFY1 WDR1 WDR20 WDR37 WDR47 WDR48 XPNPEP3 YWHAE YWHAH YWHAQ YWHAZ ZC2HC1A ZRANB2

Column: 41598_2024_84479_MOESM12_ESM.xlsx-HUB_proteins-ZS_Revelen-Hub_Proteins_Related_to_Changed_Proteins_Identified_Using_the_ZS_Revelen-PPI_Tool
Genes (175): ACTB ACTBL2 ACTC1 AKAP5 AP2A2 AP2B1 APP ARF6 ARHGDIA ARHGEF2 ARHGEF7 ATP1A1 ATP2A2 ATP6V0A1 ATP6V1D ATP6V1G1 CACNB1 CAP2 CCT7 CHMP4B CORO1C CSNK2B CTBP1 CUL3 CYFIP1 CYLD DBN1 DCTN2 DLGAP4 DNAJB1 DNM1 DPYSL2 EEF1D EFNB1 EIF2S1 EIF4A3 EIF6 ENO1 ENO2 EPB41 EPN1 EPS15L1 ERC1 EVL EXOC2 EXOC3 EXOC5 EXOC8 FGB FLOT1 FLOT2 GABRA2 GABRA3 GABRB1 GABRB2 GDI1 GNAI3 GPHN HIP1R HNRNPK HOMER1 HOMER2 HRAS HSPA4L HSPA8 ITSN1 JUP KIF5B LINGO1 MAGI1 MAPK3 MAPRE1 MARK2 MARK3 MBP MICAL3 MTOR MYL6 NAPB NECAP1 NEDD4 NME2 NPM1 NUMB PAK1 PARK7 PFN1 PICALM PIN1 PPP1CA PPP1CC PPP1R12A PPP2CA PPP2R2A PPP2R5E PPP3R1 PRKACB PRKAR1A PRKAR2A PRKCE PSMD12 PSMD2 PSMD7 PTPN9 RAB1A RAB1B RAB3A RAB4A RAB7A RAB8A RAB8B RAC1 RAC3 RALA RHOA RPL11 RPL13 RPL14 RPL15 RPL17 RPL18A RPL19 RPL23 RPL23A RPL24 RPL26 RPL32 RPL34 RPL35 RPL38 RPL4 RPL5 RPL8 RPLP1 RPLP2 RPN2 RPS10 RPS14 RPS18 RPS19 RPS20 RPS25 RPS27A RPS5 RPS6 RPS9 RPSA RTN4 SACM1L SCAMP1 SCN2B SEPTIN7 SFN SH3GL1 SH3KBP1 SLC2A1 SLC3A2 SLC4A7 SNX27 SNX6 STX12 STX4 STX7 SYT9 UCHL1 VAMP7 VAPA VCP VIM VPS26A WASF1 WASF2 YWHAB YWHAG ZDHHC5

Column: 41598_2024_84479_MOESM13_ESM.xlsx-Disease_Terms_Related_to_Change-Unnamed_0
Genes (515): ABHD17B ABHD6 ABLIM2 ACHE ACTB ACTBL2 ACTC1 ACTN4 ACTR1A ADCY8 ADCY9 ADD1 ADGRB1 ADGRL3 AFDN AFG3L2 AGAP2 AKAP5 ANK1 ANXA5 ANXA6 AP1S1 AP2A1 AP2A2 AP2B1 AP2S1 AP3M2 APBA1 APOE APP AQP1 ARF6 ARHGAP26 ARHGAP39 ARHGAP44 ARHGDIA ARHGEF2 ARHGEF7 ARHGEF9 ARL6IP5 ARL8B ARPC3 ARPC5 ASAP1 ATAD1 ATAT1 ATP1A1 ATP1A3 ATP2A2 ATP2B1 ATP2B4 ATP6AP1 ATP6V0A1 ATP6V1D ATP6V1E1 ATP6V1G1 ATP8A1 ATP9A BAG5 BASP1 BEGAIN BLOC1S1 BRSK1 BRSK2 C1QL3 C1QTNF4 C3 CACNA1A CACNA2D1 CACNA2D2 CACNB1 CACNB3 CACNG3 CACNG8 CADM1 CADM2 CADM3 CADM4 CALB1 CALB2 CAMK2B CAP2 CBR1 CCDC6 CCDC92 CCT7 CDC42EP4 CDH10 CDH11 CDH13 CEP170B CFL2 CHMP2A CHMP4B CLU CNN3 CNP CORO1A CORO1C COX6C CPLX1 CPNE4 CPNE6 CPT1C CRIP2 CSNK2B CTBP1 CTTNBP2 CUL3 CYFIP1 CYLD CYP46A1 CYTH2 DAAM1 DAD1 DAGLA DBN1 DCTN3 DCTN4 DCTN5 DCTN6 DDX1 DGKE DGKZ DLG1 DLGAP2 DLGAP4 DNAJA3 DNAJB1 DNAJB4 DNM1 DOC2B DPYSL2 DPYSL3 DYNC1LI2 DYNLRB1 EEA1 EEF1D EEF2K EFNB1 EFR3B EIF2S1 EIF2S3 EIF3I EIF4A3 EIF6 ELFN1 ELMO2 ENO1 ENO2 EPB41 EPB42 EPN1 EPS15L1 EPS8 ERC1 EVL EXOC2 EXOC3 EXOC4 EXOC5 EXOC8 FAM131B FARP1 FBXO2 FGB FGG FLOT1 FLOT2 FSCN1 FSD1 FXYD6 GABARAPL2 GABRA2 GABRA3 GABRB1 GABRB2 GDI1 GMFB GNA11 GNAI1 GNAI2 GNAI3 GNG7 GOLGA7B GPC4 GPC6 GPD1 GPHN GPM6A GPRIN1 GPRIN3 GRIK2 GRIK3 GRIPAP1 GRK3 GRM2 GRM3 HAPLN1 HCN1 HCN2 HIP1R HNRNPK HNRNPM HOMER1 HOMER2 HPCA HPCAL1 HRAS HSPA4L HSPA8 HSPH1 ICAM5 IGLON5 IGSF21 IGSF9B ILDR2 IQSEC1 IQSEC3 ITSN1 JUP KCNA1 KCNB1 KCNC1 KCNC3 KCND2 KCNJ4 KIF21A KIF2A KIF5B KPNB1 LASP1 LIN7A LIN7B LINGO1 LRRC4C LRRTM1 LRRTM4 LZTS1 MAG MAGI1 MAGI2 MAL2 MAOB MAP1S MAP6D1 MAPK10 MAPK3 MAPRE1 MARCKS MARK2 MARK3 MBP MDGA1 MDGA2 MDH2 MICAL3 MTHFD1 MTMR1 MTOR MTPN MYL12B MYL6 MYL6B MYO18A NAPB NBEA NCALD NCAM2 NCDN NDUFA7 NDUFS6 NEBL NECAP1 NECTIN1 NEDD4 NEFM NEGR1 NF1 NIPSNAP3B NLGN1 NME1 NME2 NPM1 NRN1 NTRK2 NUMB NUMBL OPHN1 PAK1 PAM PARK7 PCBP2 PDE1B PDE2A PEX5L PFN1 PHACTR1 PICALM PIN1 PITPNM1 PKP4 PLEKHA6 PLXNB1 PPFIA2 PPFIA3 PPIA PPP1CA PPP1CB PPP1CC PPP1R12A PPP2CA PPP2R2A PPP2R5E PPP3CA PPP3CB PPP3R1 PRKACB PRKAR1A PRKAR2A PRKCE PRMT8 PRRT1 PRRT2 PSD PSMB4 PSMD12 PSMD2 PSMD5 PSMD7 PTN PTPN9 PTPRA PURA RAB10 RAB18 RAB1A RAB1B RAB2A RAB33B RAB35 RAB3A RAB3B RAB3C RAB4A RAB4B RAB5C RAB7B RAB8A RAB8B RAC1 RAC3 RALA RAP1A RAP1B REEP2 RGS7BP RHOA RHOG RIMBP2 RIMS2 ROCK2 RPL11 RPL13 RPL14 RPL15 RPL17 RPL18 RPL18A RPL19 RPL23 RPL23A RPL24 RPL26 RPL32 RPL34 RPL35 RPL38 RPL4 RPL5 RPL8 RPL9 RPLP1 RPLP2 RPN2 RPS10 RPS14 RPS18 RPS19 RPS20 RPS25 RPS27A RPS5 RPS6 RPS9 RPSA RRAS2 RTN1 RTN3 RTN4 RTN4RL2 RUFY3 SACM1L SBF1 SCAI SCAMP1 SCCPDH SCN2A SCN2B SCRN1 SDCBP SDK2 SEPTIN11 SEPTIN7 SERPINE2 SFN SFPQ SH3GL1 SH3KBP1 SHISA6 SHISA7 SHISA9 SIPA1L1 SIRPA SIRT2 SLC12A5 SLC17A6 SLC17A7 SLC17A8 SLC1A6 SLC25A1 SLC2A1 SLC2A13 SLC2A3 SLC30A3 SLC3A2 SLC4A4 SLC4A7 SLC6A11 SLC6A17 SLC6A9 SNAP47 SNAPIN SNCB SNX1 SNX27 SNX6 SORBS2 STOML2 STRN3 STX12 STX4 STX5 STX7 STXBP3 SV2B SVOP SYN1 SYN3 SYNE1 SYNGR1 SYNPO SYNPR SYP SYT12 SYT5 SYT6 TBC1D10B TBC1D24 TENM1 THY1 TIMM10 TIMM13 TLN2 TMEM163 TMEM33 TNC TOLLIP TPM3 TPPP3 TPRG1L TRAF3 TRAPPC2L TRAPPC3 TRIM9 TRIO TRPV2 TWF2 UBA1 UCHL1 UNC13A USP46 USP5 VAMP1 VAMP7 VAPA VCAN VCP VGF VIM VIPAS39 VPS26A VPS52 VSNL1 WASF1 WASF2 WASF3 WDR13 WFS1 WIPF2 YARS1 YKT6 YWHAB YWHAG ZDHHC5

Column: 41598_2024_84479_MOESM13_ESM.xlsx-Disease_Terms_Related_to_Change-Unnamed_3
Genes (231): ACHE ACTB ADCY8 ADCY9 ADD1 AKAP5 ANK1 ANXA5 ANXA6 AP2A2 APBA1 APOE APP AQP1 ARHGEF2 ARHGEF7 ARL6IP5 ARPC3 ASAP1 ATAT1 ATP1A1 ATP1A3 ATP2A2 ATP2B4 BAG5 BLOC1S1 BRSK1 BRSK2 C3 CACNA1A CACNB3 CACNG8 CADM2 CADM3 CALB1 CALB2 CAMK2B CDC42EP4 CFL2 CLU CNP CPLX1 CSNK2B CUL3 CYFIP1 CYP46A1 DAGLA DBN1 DCTN4 DCTN5 DCTN6 DGKZ DLG1 DLGAP2 DNAJA3 DNAJB1 DNM1 DPYSL2 DPYSL3 EEF2K EFR3B EIF2S1 ENO1 ENO2 EXOC4 FARP1 FBXO2 FGB FLOT1 FSD1 FXYD6 GABRA2 GABRA3 GABRB1 GABRB2 GMFB GNAI1 GNG7 GPC4 GPC6 GPHN GPM6A GRIK2 GRIK3 GRM2 GRM3 HCN1 HCN2 HIP1R HNRNPK HOMER1 HOMER2 HPCA HRAS HSPA8 HSPH1 IGSF9B ITSN1 KCNA1 KCNB1 KCND2 KCNJ4 KIF21A KIF2A LASP1 LINGO1 LRRTM1 LRRTM4 MAG MAGI1 MAGI2 MAOB MAP1S MAPK10 MAPK3 MARCKS MARK2 MBP MDGA1 MTHFD1 MTOR MYL12B NBEA NCAM2 NDUFS6 NEDD4 NEFM NLGN1 NME1 NME2 NRN1 NTRK2 NUMB NUMBL PAK1 PAM PARK7 PDE1B PICALM PIN1 PITPNM1 PKP4 PLEKHA6 PPIA PPP1CA PPP2CA PPP3CA PPP3CB PPP3R1 PRKACB PRKAR1A PRKAR2A PRKCE PRRT2 PSD PSMD2 PTN PTPRA PURA RAB1A RAB1B RAB3A RAB3B RAB4A RAB7B RAC1 RAP1A RAP1B RHOA RIMS2 ROCK2 RPL13 RPL14 RPL23A RPN2 RPS10 RPS19 RPS27A RPS6 RPSA RTN1 RTN3 RTN4 SCN2A SERPINE2 SFPQ SHISA9 SIRPA SIRT2 SLC12A5 SLC17A6 SLC17A7 SLC1A6 SLC25A1 SLC2A1 SLC2A13 SLC2A3 SLC30A3 SLC4A4 SLC6A11 SLC6A9 SNCB STX7 SYN1 SYN3 SYNE1 SYNGR1 SYNPO SYP THY1 TLN2 TMEM163 TPPP3 TRAPPC3 TRIM9 TWF2 UCHL1 USP46 VAMP1 VAMP7 VAPA VCAN VCP VGF VIM VPS26A VSNL1 WASF1 WFS1 YWHAB YWHAG

Column: 41598_2024_84479_MOESM13_ESM.xlsx-Disease_Terms_Related_to_Change-Unnamed_6
Genes (129): ACHE ACTB AKAP5 APOE APP ARHGEF2 ARHGEF7 ARL6IP5 ASAP1 ATAT1 ATP2A2 ATP2B4 BLOC1S1 C3 CACNG8 CADM3 CALB1 CALB2 CAMK2B CDC42EP4 CLU CNP CPLX1 CSNK2B CUL3 CYFIP1 DAGLA DBN1 DGKZ DLG1 DLGAP2 DNAJA3 DNAJB1 DNM1 DPYSL2 EFR3B EIF2S1 ENO2 FLOT1 FXYD6 GABRB1 GABRB2 GNG7 GPC6 GPM6A GRIK2 GRIK3 GRM2 GRM3 HCN1 HNRNPK HOMER1 HOMER2 HSPA8 IGSF9B KCNB1 KIF21A KIF2A LASP1 LRRTM1 MAG MAGI1 MAGI2 MAOB MAPK3 MARCKS MARK2 MBP MDGA1 MTHFD1 MTOR MYL12B NDUFS6 NEFM NLGN1 NRN1 NTRK2 NUMBL PICALM PITPNM1 PKP4 PLEKHA6 PPIA PPP3CA PPP3CB PPP3R1 PRKAR1A PSD PTPRA PURA RAC1 RIMS2 RPL13 RPN2 RPS10 RPS19 RTN1 RTN3 RTN4 SCN2A SHISA9 SIRPA SLC12A5 SLC17A6 SLC17A7 SLC1A6 SLC25A1 SLC30A3 SLC6A11 SLC6A9 SNCB STX7 SYN1 SYN3 SYNE1 SYNGR1 SYNPO SYP TPPP3 TRAPPC3 TWF2 USP46 VAMP1 VAMP7 VGF VIM VSNL1 YWHAB YWHAG

Column: 41598_2024_84479_MOESM13_ESM.xlsx-Disease_Terms_Related_to_Change-Unnamed_7; 41598_2024_84479_MOESM13_ESM.xlsx-Disease_Terms_Related_to_Change-Unnamed_9
Genes (64): ACHE ACTB ANXA5 APOE APP AQP1 ARPC3 ATP1A3 BAG5 CACNA1A CALB1 CLU CPLX1 DBN1 DLG1 DNAJB1 FGB FSD1 GPC4 HIP1R HOMER1 HSPA8 KCNJ4 LINGO1 MAG MAOB MAP1S MAPK3 MARK2 MBP MTOR NEDD4 PAM PARK7 PDE1B PICALM PIN1 PRKAR2A PTN PTPRA RAB1A RAB1B RAB3B RAC1 RAP1B ROCK2 RPL14 RPL23A RPS27A RPSA SCN2A SIRT2 SLC2A1 SLC2A13 SNCB SYN3 SYNE1 SYP THY1 TMEM163 TRIM9 UCHL1 VCP VPS26A

Column: 41598_2024_84479_MOESM13_ESM.xlsx-Disease_Terms_Related_to_Change-Unnamed_10; 41598_2024_84479_MOESM13_ESM.xlsx-Disease_Terms_Related_to_Change-Unnamed_12
Genes (63): ACTB ADCY8 ADCY9 APOE APP ARHGEF7 ATP1A1 ATP1A3 ATP2A2 CACNA1A CACNB3 CADM2 CALB1 CPLX1 DBN1 DCTN5 DNAJB1 DPYSL2 GABRA3 GABRB1 GABRB2 GPC6 GRIK2 GRIK3 GRM3 HIP1R HOMER1 HRAS LRRTM4 MAGI1 MAGI2 MAOB MAPK3 MARCKS MDGA1 MTHFD1 NBEA NEDD4 NEFM NLGN1 NRN1 NTRK2 NUMB PPP3CB PRKAR1A PSD RAC1 RAP1A RPN2 RTN4 SLC17A6 SLC17A7 SLC1A6 SLC4A4 SYN3 SYNE1 SYNGR1 SYP USP46 VAPA VGF WASF1 WFS1

Column: 41598_2024_84479_MOESM13_ESM.xlsx-Disease_Terms_Related_to_Change-Unnamed_13
Genes (116): ACHE ACTB ANK1 ANXA5 ANXA6 AP2A2 APBA1 APOE APP AQP1 ARHGEF7 BRSK1 BRSK2 C3 CALB1 CALB2 CFL2 CLU CNP CPLX1 CYP46A1 DBN1 DCTN4 DCTN5 DCTN6 DLG1 DNM1 DPYSL2 DPYSL3 EEF2K EIF2S1 ENO1 ENO2 EXOC4 FARP1 FBXO2 FLOT1 FXYD6 GMFB GNAI1 GPC6 GPHN GRM2 HCN1 HOMER1 HOMER2 HPCA HSPA8 HSPH1 ITSN1 KCNB1 MAOB MAPK10 MAPK3 MARCKS MARK2 MBP MTHFD1 MTOR NCAM2 NEFM NLGN1 NME1 NME2 NRN1 NTRK2 NUMB PAK1 PICALM PIN1 PKP4 PPIA PPP1CA PPP2CA PPP3CA PPP3R1 PRKACB PRKAR1A PRKCE PRRT2 PSD PSMD2 PTPRA PURA RAB3A RAB4A RAB7B RAC1 RHOA RIMS2 ROCK2 RPL13 RPS6 RPSA RTN3 RTN4 SERPINE2 SFPQ SIRT2 SLC17A7 SLC2A1 SLC2A3 SLC30A3 SNCB SYN1 SYNE1 SYP THY1 UCHL1 VAMP1 VCAN VCP VIM VPS26A VSNL1 WASF1

Column: 41598_2024_84479_MOESM13_ESM.xlsx-Disease_Terms_Related_to_Change-Unnamed_15
Genes (115): ACHE ACTB ANK1 ANXA5 ANXA6 AP2A2 APBA1 APOE APP AQP1 ARHGEF7 BRSK1 BRSK2 C3 CALB1 CALB2 CFL2 CLU CNP CPLX1 CYP46A1 DBN1 DCTN4 DCTN5 DCTN6 DLG1 DNM1 DPYSL2 DPYSL3 EEF2K EIF2S1 ENO1 ENO2 EXOC4 FARP1 FBXO2 FLOT1 FXYD6 GMFB GNAI1 GPC6 GPHN GRM2 HCN1 HOMER1 HOMER2 HSPA8 HSPH1 ITSN1 KCNB1 MAOB MAPK10 MAPK3 MARCKS MARK2 MBP MTHFD1 MTOR NCAM2 NEFM NLGN1 NME1 NME2 NRN1 NTRK2 NUMB PAK1 PICALM PIN1 PKP4 PPIA PPP1CA PPP2CA PPP3CA PPP3R1 PRKACB PRKAR1A PRKCE PRRT2 PSD PSMD2 PTPRA PURA RAB3A RAB4A RAB7B RAC1 RHOA RIMS2 ROCK2 RPL13 RPS6 RPSA RTN3 RTN4 SERPINE2 SFPQ SIRT2 SLC17A7 SLC2A1 SLC2A3 SLC30A3 SNCB SYN1 SYNE1 SYP THY1 UCHL1 VAMP1 VCAN VCP VIM VPS26A VSNL1 WASF1

Column: 41598_2024_84479_MOESM14_ESM.xlsx-Hub_proteins-Enrichr-PPI_Hub_Proteins_Associated_with_Changed_Proteins_Identified_Using_the_Enrichr_Tool
Genes (98): ABL1 ACTA1 ACTB ACTG1 AGO1 AGO2 AKT1 APC APP ARRB1 ARRB2 BCL2 CALM1 CALM3 CAMK2A CASP3 CAV1 CDC42 CDK1 CDK2 CDK5 CLTC CSNK2A1 CSNK2A2 CTNNB1 DLG4 DNM1 DYNLL1 EGFR EIF1B EPB41 ESR1 ESR2 FLNA FYN GABARAP GABARAPL1 GABARAPL2 GRB2 GRIN1 GRIN2B GSK3B HGS HNRNPK HSP90AB1 HSPA1A HSPA8 IKBKE IKBKG IL7R IRS1 ITGB1 MAP1LC3A MAP1LC3B MAP3K1 MAP3K14 MAP3K3 MAPK10 MAPK13 MAPK8 MAPK9 MCC MDM2 NEDD4 NFKB2 PAK1 PIK3CA PIK3R1 PPP2CA PPP2R1A PRKACA PRKACB PRKCA PRKCB PRKCD PRKCE PRKCZ PRKG1 RAC1 RAF1 RHOA RPS6KA3 SLC2A4 SMAD2 SNCA SRC SRRM2 TNFRSF1A TNFRSF1B TRAF6 TUBB UBB UBC VCL VHL YWHAB YWHAE YWHAZ
